Paper: PMC9528698 (part 4 of 51)
Source: Rummagene, which extracts columns of genes from supplementary tables. Genes are given as human symbols even where the study used another organism, and not in the table's order.

Column: NIHMS1835045-supplement-Supp_table_54.xlsx-PKP2_control-Gene
Genes (255): ABCD3, ABTB2, ADARB2, ADIPOR2, AGMO, AHCTF1, AJAP1, AKT3, AMN1, ANK2, ANKRD33B, ANKRD36, ANKRD36C, ANKS1B, ANLN, APCDD1, ARAP2, ARHGAP31, ARID4A, ARL17B, ARRDC2, ARRDC3, ARSK, ASAP2, ASIC1, ATOSA, BACH2, BBS2, BCL2, BCR, BICC1, BIRC3, BMP4, C14orf132, C1orf21, C3orf70, CAB39L, CASTOR1, CCDC7, CCL4, CD99, CDADC1, CFH, CHD7, CHST9, CLASP1, CMKLR2, COL21A1, CPM, CSGALNACT1, CSNK1E, CTDSPL, CYP7B1, DGKG, DOCK9, DPYSL2, EFCAB5, EFR3A, ELF1, EZR, FAM135B, FAXC, FBXL4, FBXO32, FGD4, FKBP5, FMNL3, FNDC3B, FOXO1, FOXO3, FRAS1, GAB1, GABRA2, GALR1, GDPD4, GINS3, GPC4, GPR161, GRB10, GRIA1, GRID2, HAND2, HBA2, HBB, HEPH, HHAT, HIVEP3, HS3ST4, HSD17B11, HTRA1, IFNGR2, IGFBP3, IKZF2, IL1RAPL2, IL7, INPP5F, INTS10, IP6K3, IRAK3, IRS2, JHY, KANK1, KANK4, KAT2B, KCNB2, KCNQ5, KCNS3, KCNT2, KCTD1, KCTD3, KIAA1217, KIF13B, KIF3C, KLF15, KLF7, KYAT1, LAMA3, LINGO1, LONRF1, LRCH2, LRRC1, LRRC8A, MAL, MALRD1, MAMDC2, MAP2, MARCHF1, MBOAT1, MBOAT2, MED13L, MGMT, MMP17, MMP28, MOB3B, MRC1, MT2A, MTM1, MXI1, MYO1E, MYO7B, NBPF26, NCAM1, NCOA2, NDRG1, NDUFAF6, NFATC2, NFKBIA, NIBAN1, NIM1K, NKAIN2, NKAIN3, NPNT, NRG3, OGA, OGFRL1, OLFM1, OSBPL6, OSTF1, P2RY12, P3H2, PARD3, PDK4, PDZD2, PHYHD1, PHYHIPL, PICALM, PIK3R1, PINX1, PIP4K2A, PKIA, PLCB1, PLCE1, PLCH1, PNMT, PPM1B, PRELID2, PRIMPOL, PRKX, PRPS1, PRUNE2, PSMG2, PTBP2, PTPN13, PTPRJ, PXK, RALGPS2, RAP1GAP2, RASGEF1B, RBPMS, RFTN2, RGCC, RGS11, RHAG, RHOB, RIPK2, RNF144A, RNF149, RPGR, SAMD4B, SAP25, SERPINB9, SESN1, SEZ6L, SH3RF3, SIPA1L1, SLC22A23, SLC24A4, SLC26A3, SLC2A9, SLC35A1, SLC35E3, SLC5A7, SLC66A2, SMURF1, SOD3, SPRED2, SPSB1, SRPX, STARD3, STK17B, SULT1C4, SV2B, SYBU, TACC1, TANC2, TEAD1, TENT4B, TFDP2, TIPARP, TMEM132B, TMEM132C, TMEM204, TMEM50B, TNFSF10, TNRC6B, TP53INP1, TPK1, TRIO, TSC22D3, TSPAN5, TTC39B, TTC39C, USP40, WIPI2, XYLT1, YPEL1, ZBTB16, ZC2HC1A, ZFAND5, ZMAT1, ZNF280D, ZNF536, ZNF652, ZNF704, ZNF730

Column: NIHMS1835045-supplement-Supp_table_54.xlsx-PVneg_control-Gene
Genes (344): ABCC3, ABCC4, ABCD3, ABCG2, ABI3BP, ADAMTS12, ADGRB3, ADTRP, AFAP1L2, AFF3, AGAP1, AGMO, AGPAT4, AJAP1, AKT3, ALK, ANGEL2, ANK3, ANKDD1B, ANKRD10, ANKRD36C, ANKRD44, ANO2, ANTXR1, ARAP2, ARB2A, ARHGAP24, ARHGEF26, ARID4B, ARL15, ARMCX4, ASAP2, ASPA, ATF7IP, ATG2B, ATOSA, ATP2B1, ATXN7L1, AUTS2, BACH2, BANP, BBS2, BCL2, BICC1, BICD1, BMP2K, BOC, BOD1L1, BTN3A1, BTNL9, C1QTNF12, C3orf70, CA3, CAB39L, CASK, CCDC7, CCND3, CDK19, CEP120, CEP95, CGNL1, CHSY3, CIT, CLASP1, CLASP2, CNR1, CNTN4, COBL, COL28A1, COL5A2, COL8A1, COLGALT1, CORO2B, CREB3L4, CTBP2, CTDSPL, CYP27C1, DACH1, DCTN5, DDX60, DDX60L, DENND1A, DENND3, DGKB, DIP2B, DIP2C, DIS3L, DMTF1, DNAJC6, DOCK1, DOCK7, DOCK9, DOK6, DPYSL3, EDA2R, EHBP1, EIF2AK2, ELMO1, ELOVL4, EPB41L4A, EPC2, EPHA3, EPSTI1, EXT1, FAM111A, FAM135B, FAM13A, FBN1, FGF14, FIGN, FLT1, FMNL2, FMNL3, FOLH1, FOS, FOSB, FOXN2, FOXO1, FOXO3, FRMD4A, FUT8, GAB1, GAB2, GABRA2, GALNT10, GALNT2, GALR1, GINS3, GLI3, GLIS3, GNAQ, GOLGA6L9, GPCPD1, GPD2, GRB10, GRIA1, GRIA3, GRID2, GRIK2, GRM5, GULP1, HEPH, HERC5, HERC6, HLCS, HMCN1, HS3ST4, HYCC1, IFI16, IFI44, IFI44L, IFIH1, IGFBP2, IGFBP3, IL15, IL1RAPL2, INPP5F, IQGAP2, IRS2, ITGA1, ITGA11, ITGA2, ITGA4, ITGB8, JMJD1C, KAT2B, KCNQ3, KCNT2, KCTD1, KCTD3, KIAA1217, KIF13B, KIF16B, KIRREL3, KLF7, KLHL3, L3MBTL4, LAMA3, LENG8, LGR5, LHFPL2, LPAR1, LRIG3, LRMDA, LRRC1, LRRC4C, LRRC8B, LRRK2, MAGI2, MAML2, MAML3, MAN2A1, MAP2, MDGA1, MED13L, MED14, MEOX2, MGMT, MMP17, MVB12B, MX1, MYO1D, MYO1E, MYO5A, NAALADL2, NAV2, NCAM2, NCOA7, NECTIN3, NEGR1, NICOL1, NOTCH2, NOX4, NPAS3, NPPA, NPPB, NRG1, NRG3, NRXN1, NTM, NTN5, NUP160, OAS3, OSBPL9, OTOGL, OVCH1, P2RY12, P3H2, PAK1, PAPPA, PARP14, PARP8, PARP9, PAXIP1, PCOLCE2, PDE7B, PDE8A, PDGFD, PELI1, PIK3CA, PIP4K2A, PKN2, PLA2G4A, PLCB1, PLCE1, PLCH1, PLEKHG1, PLSCR1, PLSCR4, PLXDC2, PLXNA2, POSTN, PPP2R2B, PRICKLE2, PRKCA, PRKX, PTK2, PTPN12, PTPN13, PTPRZ1, RAB10, RBMS1, RFX3, RGS12, RNF213, RPGR, RSAD2, RUNX2, SAMD12, SAMD4B, SAMD9L, SEMA3C, SESN3, SEZ6L, SGIP1, SHOC1, SHROOM4, SIPA1L1, SKI, SLC1A5, SLC22A23, SLC39A8, SLC44A1, SLX4IP, SMAD9, SMOC2, SMURF1, SMURF2, SMYD3, SORCS2, SOX13, SP100, SP110, SPATA22, SPECC1, SPRED1, SPRED2, SPSB1, SSBP2, ST6GALNAC5, STARD13, STAT2, SULF1, SUSD4, SYBU, TANC2, TCF4, TCF7L2, TENM3, TFPI, THSD7A, TLE1, TLL2, TMEM229B, TNFSF10, TOX2, TPP2, TRIM14, TRIM9, TRPS1, TTC28, TTC39C, UBN2, UNK, UTRN, VGLL4, VPS13C, WBP1L, WDFY3, WDR27, WDR64, WDR89, WIPF1, XAF1, XYLT1, YLPM1, ZC3HAV1, ZDHHC21, ZMAT1, ZNF471, ZNF536, ZNF630, ZNF652, ZNF704

Column: NIHMS1835045-supplement-Supp_table_54.xlsx-RBM20_control-Gene
Genes (294): ABCA6, AGMO, AJAP1, AKT3, ALK, ANK2, ANK3, ANKRD10, ANKRD36, ANKRD44, ANTXR1, ANXA1, APAF1, APBB2, ARAP2, ARGLU1, ARHGAP24, ARHGEF26, ASAP2, ASPH, ATG2B, ATOSA, ATP10D, ATP2B1, ATP9A, AUTS2, B4GALT6, BACH2, BBS2, BNIP3L, BOC, C14orf132, C1orf21, C3orf70, CAB39L, CABP1, CASD1, CCDC62, CCN2, CD163, CDADC1, CFDP1, CFH, CHST9, CLASP1, CNTFR, CNTN4, COBL, COL12A1, COL21A1, COL28A1, COL5A2, CRACD, CREBRF, CRISPLD1, CSNK1E, CTBP2, CTDSP2, CTDSPL, CTSF, CYP1B1, CYP27C1, DDAH1, DGKB, DHX58, DLC1, DLGAP1, DOCK1, DOCK9, EFR3A, EHBP1, ELMO1, ENTPD2, EPB41L2, EPG5, EXOC1, FAM107B, FAM135B, FAM13A, FAT4, FBXL2, FGF2, FIGN, FLT1, FOS, FOSB, FOXO3, FRAS1, FREM1, FRMD4A, GAB1, GAB2, GABRA2, GALR1, GBP2, GCC2, GINS3, GLIS3, GLT8D2, GLUD1, GRB10, GRID2, GRIK2, GRIN2B, GSN, GULP1, HAND2, HBA1, HBA2, HBB, HIP1, HMCN1, HS3ST3A1, HS3ST4, ID1, IGF2R, IKZF2, IL1RAPL2, INTS10, IPO8, IRAK3, IRS2, ITGA1, ITGA2, JAK1, KANK4, KCNMA1, KCNT2, KCTD1, KCTD3, KIAA1217, KIF13B, KIRREL3, KLF2, KLF7, LAMA3, LENG8, LGR4, LIMA1, LONRF1, LPAR1, LRRC1, LRRC37B, LRRC4C, LRRK2, LTBP2, MAMDC2, MAML3, MAN2A1, MAP2, MAP7D3, MBOAT1, MBOAT2, MEOX2, MFAP5, MKLN1, MMP17, MTURN, MXD4, MXI1, MYO1D, MYO1E, MYO5A, N4BP2L1, N4BP3, NAALADL2, NAPB, NAV2, NBEAL1, NBPF26, NBPF9, NCOA7, NEGR1, NFATC2, NIM1K, NKAIN3, NOX4, NPPA, NRBP2, NRG1, NRG3, NYNRIN, OGFRL1, OGT, OSBPL6, OSBPL9, P3H2, PCMTD2, PCOLCE2, PCSK2, PDIA2, PHF14, PHLDB1, PI16, PIEZO1, PIK3CA, PIK3IP1, PIP4K2A, PKN2, PLA2G4A, PLCB1, PLCE1, PLEKHG1, PLEKHH2, PLPP1, PLXDC2, PLXNA3, POC1B, PPM1B, PPP1R12A, PRELP, PRICKLE2, PRIMPOL, PRKCA, PTK2, PTPN13, PTPRG, PTPRZ1, PXK, RALGPS2, RBM5, RBPMS, RFTN2, RFX3, RGS11, RGS8, RNF149, RPGR, RPP38, RPS6KA6, RSRP1, SAMD4B, SCRG1, SEMA3C, SERPINB9, SERPINE2, SESN1, SESN3, SEZ6L, SGIP1, SH3BGRL, SH3RF3, SHC2, SHOC1, SIPA1L1, SLC35E3, SLC5A7, SLFN13, SMAP2, SMURF1, SNCAIP, SNED1, SORCS2, SOX18, SPATA6, SSBP2, STK32A, STK32B, STX2, SULF1, SULT1C4, SUSD4, SYBU, TACC1, TCP11L2, TFAP2B, TFDP2, TFPI, TMEM50B, TOX, TOX2, TP53INP1, TPO, TRHDE, TSC22D3, TSPAN5, TTC39B, TTC39C, TTR, TULP3, UACA, USP47, VCAN, WDFY3, WDR64, XYLT1, YPEL4, ZDHHC21, ZMAT1, ZNF536, ZNF608, ZNF652, ZNF704, ZNF730

Column: NIHMS1835045-supplement-Supp_table_54.xlsx-TTN_control-Gene
Genes (330): ABCA6, ABCD3, ABCG2, ABI3BP, ADAMTS12, ADAMTS5, AFF3, AGMO, AJAP1, AKT3, ALG13, ALK, ANK2, ANK3, ANKRD10, ANKRD44, ANKS1B, APBB2, APCDD1, ARHGAP24, ARHGEF6, ARL15, ARL17B, ARMCX4, ARRB1, ASAP2, ASIC1, ASPH, ATP10A, ATP10D, ATP2B1, ATP9A, AUTS2, BACH2, BBS2, BCL2, BCR, BICC1, BICD1, BNIP3L, C14orf132, C1orf21, C3orf70, CAB39L, CARMIL1, CASD1, CASK, CCDC146, CCDC7, CCND3, CDADC1, CDC42SE2, CECR2, CFH, CHD7, CHST3, CHST9, CLASP1, CLSTN2, CMKLR2, CNR1, CNTN4, COBL, COL21A1, COL4A1, COL4A2, COL8A1, COLEC12, COLGALT2, CORO2B, CRACD, CSGALNACT1, CTBP2, CTDSPL, CYP1B1, CYP27C1, CYP7B1, DAAM2, DAGLA, DAPK1, DDX59, DENND4C, DGKB, DGKG, DGKH, DLGAP4, DOCK1, DOCK9, DPY19L3, DPYSL2, DPYSL3, EDA2R, EEIG2, EFCAB5, EFHD1, EFR3A, ELMO1, ELN, ERRFI1, F2R, FAM135B, FCHO2, FGD4, FGF14, FGF2, FIGN, FKBP5, FMNL3, FOSB, FOXO1, FOXO3, FRAS1, FRMD4A, GAB1, GAB2, GABBR1, GABPA, GALR1, GHR, GIMAP8, GINS3, GLI3, GLIS3, GPR137C, GPR17, GRAPL, GRB10, GRIA1, GRIA3, GRID2, GRIK2, GRIN2A, GRK3, GULP1, HEG1, HIP1, HMCN1, HMGCLL1, HS3ST2, HS3ST4, IFIH1, IFT122, IGF1R, IKZF2, IL1RAPL2, INPP5F, INTS10, IQCN, IRAK3, IRS2, ITGA1, ITGA10, ITGA11, ITGA2B, JAKMIP2, JHY, KCNB2, KCNMA1, KCNQ5, KCNT2, KCTD1, KCTD3, KIAA1217, KIF13B, KIRREL3, KLF7, LAMA3, LDLRAD4, LENG8, LIMA1, LRCH3, LRMDA, LRRC1, LRRC4C, LRRC7, LRRC8A, LTBP2, LYPD6, MACC1, MAMDC2, MAMDC4, MAML3, MAP2, MAPK1, MBOAT1, MED13L, MFAP5, MID1, MMP17, MMP28, MRC1, MTCL2, MXD4, MYO1E, MYO5A, MYO7B, NAALADL2, NAV2, NBPF26, NBPF3, NBPF9, NCAM1, NDUFAF6, NEGR1, NFATC2, NIBAN1, NIM1K, NKAIN3, NLRP1, NOX4, NPNT, NPPA, NPPB, NRG1, NRXN1, NTF3, OGFRL1, OSBPL6, OSTF1, P3H2, PACSIN2, PAG1, PAPPA, PARD3, PCNX2, PCOLCE2, PDZD2, PHLDB1, PI16, PIBF1, PIK3CA, PIP4K2A, PKD2, PKHD1L1, PKN2, PLA2G4A, PLCB1, PLCE1, PLCH1, PLEKHG1, PLEKHH2, PLSCR4, PLXDC2, PLXNA2, POC1B, POSTN, PPM1B, PRICKLE2, PRIMPOL, PRKCA, PRKX, PTBP2, PTK2, PTPDC1, PTPN13, PTPN14, PTPRG, PTPRJ, PTPRT, PXK, RAB31, RALGPS2, RARB, RBBP9, RBM45, RBMS1, RBPMS, RFTN2, RFX3, RGL3, RIPK2, RNF144A, RORA, RPGR, RPS6KC1, SAMD4B, SEC14L1, SEZ6L, SH3BGRL, SH3PXD2A, SH3RF3, SHISA6, SHOC1, SHROOM4, SIPA1L1, SLC22A23, SLC2A9, SLC35F1, SLC41A2, SLC5A7, SLX4IP, SMARCA2, SMURF1, SMURF2, SNCAIP, SORCS2, SOX13, SPRED2, SPSB1, STK17B, STK32B, SULF1, SUSD4, SYBU, TBCD, TBL1XR1, TBPL1, TEAD1, TMEM132B, TMEM132C, TMEM50B, TNS3, TP53INP1, TRIO, TTC28, TTC39B, TTC39C, WDR64, WLS, XYLT1, YLPM1, YPEL1, ZBTB16, ZDHHC21, ZFAND5, ZMAT1, ZNF471, ZNF536, ZNF652, ZNF704

Column: NIHMS1835045-supplement-Supp_table_28_12.xlsx-LMNA_control-Gene
Genes (55): AFF3, ARHGAP10, ARL15, ATP10A, BCL2, BICC1, CARMIL1, CLMN, COL25A1, CPM, CTDSPL, EDNRB, EGFR, ELF1, ELL2, ENTPD3, FKBP5, FLNA, FLT1, FOS, FOSB, FOXO3, GEM, HAVCR2, HIP1, ITGA2, JADE1, KCNAB1, KLHL29, LARGE1, LPP, MDM2, MERTK, MIMS1, MOB3B, MTSS1, NPPB, PAK1, PARD3B, PDLIM3, PICALM, PPP1CB, RAPGEF5, RASD1, RCAN2, SAMHD1, SLC6A1, SMAD7, STOX2, TACC1, TFE3, TNFRSF21, VCL, WNK3, ZBTB16

Column: NIHMS1835045-supplement-Supp_table_28_12.xlsx-PKP2_control-Gene
Genes (71): AFF3, AGTR1, ARHGAP10, ARHGAP24, ARL15, ATP10A, ATP1B3, BICC1, CAMK1D, CARMIL1, CCN1, CCN2, CLIC4, CLMN, COL25A1, CPM, CTDSPL, DACH1, DPY19L2, EGFR, ELF1, ERC1, EXT1, FABP4, FHL5, FLT1, FOS, FOXO3, FRMD4A, GATA6, GEM, HLA-DRB1, IL1RAPL1, KALRN, KAT2B, KCNAB1, LARGE1, LDB3, MIMS1, MOB3B, MTSS1, NHSL1, NR4A3, PAG1, PARD3B, PICALM, PLXDC2, PTPN13, PTPN14, RAB8B, RAPGEF5, RASAL2, RCAN2, SAMHD1, SCN7A, SLC38A11, SMAD7, SOD3, SRGN, TIPARP, TMEM150C, TNC, TRIM22, TRMT6, TRPC6, TSC22D3, TYROBP, VCL, VEGFC, ZBTB16, ZNF385D

Column: NIHMS1835045-supplement-Supp_table_28_12.xlsx-PVneg_control-Gene
Genes (15): ARHGAP27, BICC1, CSMD1, FKBP5, FLT1, FOXO3, LDB3, PLA2G5, POFUT4, PTPN9, SLC26A3, SLC27A6, UGT3A1, XPO1, ZBTB16

Column: NIHMS1835045-supplement-Supp_table_28_12.xlsx-RBM20_control-Gene
Genes (28): ACTA2, ARHGAP10, ATP10D, CCN1, CCN2, CLIC4, CPM, DSTN, FHL5, FLT1, FOXO3, GEM, KIF13A, LAMA2, MAP2, MTSS1, NLGN4Y, P2RY14, PICALM, PLXDC2, RCAN2, RGCC, SCN7A, SERPINE1, SLN, VASN, VCL, WNK3

Column: NIHMS1835045-supplement-Supp_table_28_12.xlsx-TTN_control-Gene
Genes (58): AFF3, ANKS1A, ARHGAP10, ARL15, ATP10A, ATP10D, BICC1, BMP2, CACNB1, CARMIL1, CEP250, CLMN, COL25A1, CPM, CTDSPL, DNAI4, ELF1, FKBP5, FLT1, FN1, FOXO1, FOXO3, HTR7, JADE1, KALRN, KCNAB1, LAMA2, LRRC17, MERTK, MOB3B, MTSS1, MYL2, NPPB, P2RY14, PER1, PICALM, PLD5, PLXDC2, PTPN13, PTPN14, RAPGEF5, RCAN2, RESF1, SCN7A, SFMBT2, SLC38A11, SLC38A2, SLC39A11, STAT4, STIM1, TIPARP, TMTC1, TOGARAM2, TRIM22, UPB1, WNK3, ZBTB16, ZNF385D

Column: NIHMS1835045-supplement-Supp_table_34_3.xlsx-LMNA_control-Gene
Genes (122): ABLIM3, AFAP1L1, AKT3, ALCAM, ARHGAP26, ARHGEF7, ARMC9, ATP7B, BACH2, BCLAF1, CA8, CCDC50, CCND3, CDK14, CDKN1A, CHP1, COL25A1, CORO2B, CREB3L1, CSRNP1, CTSH, CYP1A1, DDIT4, DDX60L, DHX15, DOCK9, DPYSL2, DUSP2, EEPD1, EGFR, EPB41L5, ETV1, FKBP5, FNBP1L, FOS, FOSB, GABARAPL1, GLIS3, GRB10, HBA2, HBB, HERPUD1, HSPA1A, HSPA1B, ICAM2, IFNGR1, INHBB, IRAK3, ITGA9, ITGAV, JUN, KALRN, KCNB1, KCNN3, KLF12, KLF7, KLF9, LDLRAD4, LIFR, LYST, MAN2A1, MAP2, MARCHF7, MBD5, MCF2L, MKNK2, MMP28, MOB3B, MT1A, MT1E, MT1M, MT2A, MYO5C, NINJ2, NPPA, NPTN, NR4A1, PAPOLA, PARD3, PARD3B, PCDH19, PDZD8, PELI2, PER1, PLVAP, PNMT, PRDM11, RAB9B, RAP2A, RAPGEF3, RASGEF1B, RND3, RORA, SH2D3C, SH3BGRL2, SH3RF1, SH3RF3, SLC26A3, SLCO2B1, SLCO3A1, SMAD3, SMAD5, SMARCA2, SMTN, SNED1, SNTG2, SPRED2, STARD3, STC1, TAMALIN, TDRD7, TFDP2, TMEM131, TMEM233, TPD52L1, TPO, TSC22D2, UNC13B, XAF1, YBX3, ZFYVE28, ZNF630

Column: NIHMS1835045-supplement-Supp_table_34_3.xlsx-PKP2_control-Gene
Genes (181): ACSL3, AHDC1, AKAP13, AKT3, APOLD1, AQP3, ARHGAP26, ARL17B, ARRDC2, ATOH8, ATP1A1, ATP7B, B4GALT1, BAIAP2, BIRC3, C1orf56, CA8, CADPS2, CAVIN2, CCL4, CCND3, CDC42EP5, CDK14, CDKN1A, CELF2, COL25A1, CORO2B, CREB3L1, CSRNP1, CTDSPL, CTSH, CX3CL1, CXCL1, CXCL2, CXCL3, CYP4B1, DAPP1, DDIT4, DENND2C, DENND3, DLGAP1, DND1, DOCK5, DOCK9, DUSP1, DUSP2, EEPD1, EFR3A, EGFR, EPAS1, EPB41L5, ESYT2, FGD4, FKBP5, FLVCR2, FNBP1L, FOXO3, GAS6, GLIS3, GRB10, HBA2, HBB, HERPUD1, HIP1, HMCES, HYAL2, ICAM1, ICAM2, IFNGR1, INPP5K, IP6K2, IRAK3, ITGA5, ITGA9, ITGAV, ITPRIP, JUN, JUNB, KCNB1, KCNIP4, KCNN3, KIAA1549, KLF12, KLF2, KLF4, KLF7, KLF9, LDLRAD4, LHFPL6, LIFR, LINGO1, LMBR1, LRCH1, LSS, MAP2, MAP4, MMP28, MOB3B, MT1E, MT1M, MT1X, MT2A, MTSS1, MYO5C, NCKIPSD, NEDD9, NFKBIA, NINJ2, NPTN, NR4A1, NTRK2, OTUD7A, PACSIN2, PDZD2, PER1, PHLDA3, PNMT, PRDM11, PRKX, PTGDR, PTPRG, RAB20, RAP2A, RASSF1, RGCC, RHOB, RIPOR2, RND3, RNF115, ROR2, SEPTIN9, SH2D3C, SH3RF1, SH3RF3, SLC22A23, SLCO3A1, SMAD3, SMARCA2, SNED1, SNTG2, SOS2, SPRED2, SREBF2, SRGN, SRSF6, ST6GAL1, STARD3, STARD8, STC1, SULT1B1, SYN3, TACC1, TAMALIN, TBC1D10A, TIMP3, TLE1, TLN2, TMEM131, TMEM154, TMEM233, TMEM63A, TMTC1, TNFAIP3, TPD52L1, TPO, TSC22D1, TSC22D3, TTC7A, UBC, UNC13B, VCAM1, WNK1, WWTR1, XAF1, ZBTB16, ZBTB8A, ZC2HC1A, ZFAND5, ZFP36, ZFYVE28, ZNF512

Column: NIHMS1835045-supplement-Supp_table_34_3.xlsx-PVneg_control-Gene
Genes (41): ARHGEF28, ATP7B, BACH2, CCND3, CDK14, CMIP, CSRNP1, CTTNBP2, DDX60L, DOCK9, ENPP2, FOS, FOSB, GRB10, HBA2, INHBB, IQCN, KCNN3, KIF3C, MOB3B, MX2, NINJ2, NOS1AP, NPIPB4, PDE4D, PDZD2, PRELID2, SEPTIN9, SNED1, SNTG2, STC1, TAFA5, TFDP2, TMEM131, TMEM233, TPO, TSHZ2, WWTR1, XAF1, ZFYVE28, ZNF630

Column: NIHMS1835045-supplement-Supp_table_34_3.xlsx-RBM20_control-Gene
Genes (34): ABCA5, ARHGAP26, ARL17B, ATP7B, CA8, CDK14, COL25A1, CSRNP1, CXCL10, DUSP2, EMP1, EPB41L5, FOS, FOSB, GNB5, HBA1, HBA2, HBB, IFNGR1, INSR, ITGA5, ITGAV, MMP28, MT2A, NINJ2, PDZD2, PRSS23, SNTG2, TAMALIN, TMEM233, TMEM63A, TMTC2, TPO, ZNF512

Column: NIHMS1835045-supplement-Supp_table_34_3.xlsx-TTN_control-Gene
Genes (136): ACTC1, AKAP13, AKT3, APOLD1, ARHGAP26, ARL17B, ARMH4, ATOH8, ATP7B, B4GALT1, BAIAP2, C2CD2, CA8, CCDC7, CCND3, CDK14, CLMN, CNTRL, COL25A1, CPAMD8, CRACDL, CSRNP1, CTDSPL, CTSH, DENND2A, DENND3, DHRSX, DLGAP1, DND1, DOCK5, DOCK9, DUSP2, EEPD1, EGFR, ELN, EPAS1, EPB41L5, ERN1, ESYT2, FAM20A, FGD4, FKBP5, FKTN, GABARAPL1, GMNN, GRB10, HBA1, HBA2, HBB, HERPUD1, HIP1, HMCES, ICAM2, IFNGR1, INPP5K, INSR, IRAK3, ITGA5, ITGA9, ITGAV, KCNB1, KCNN3, KIAA1549, KLF12, KLF7, KLF9, LDLR, LDLRAD4, LIFR, LSS, MAN2A1, MAP2, MAP4, MB, MEF2D, MKNK2, MMP28, MOB3B, MT1E, MT1M, MTSS1, MYL2, MYO5C, NINJ2, NOS1AP, NPPA, NPPB, NPTN, OTUD7A, PACSIN2, PDZD2, PELI2, PLVAP, PRDM11, PRELID2, PRKX, PRSS23, PTPRM, RAB20, RADIL, RASIP1, RASSF1, RNF115, SEPTIN9, SH2D3C, SH3BGRL2, SH3RF1, SH3RF3, SLC7A2, SLCO3A1, SMARCA2, SNED1, SNTG2, SPRED2, SREBF2, STARD3, STK24, TAMALIN, TBC1D19, TFDP2, TLE1, TLN2, TMEM131, TMEM233, TMEM63A, TNFAIP8, TPM1, TPO, TSC22D3, TTC7A, UNC13B, WDFY2, XAF1, ZFYVE28, ZNF251, ZNF516

Column: NIHMS1835045-supplement-Supp_table_58_7.xlsx-LMNA_control-Gene
Genes (8): CCL21, COL25A1, HBB, MMRN1, NALF1, RPS27, STAB2, XYLT1

Column: NIHMS1835045-supplement-Supp_table_58_7.xlsx-PVneg_control-Gene
Genes (13): CTNNA3, DGKB, EFNA5, ENTREP1, GALNT17, MDGA1, MYOM1, PALLD, PLCL1, SDC4, SESN3, TRDN, TTN

Column: NIHMS1835045-supplement-Supp_table_58_7.xlsx-TTN_control-Gene
Genes (6): CCL21, COL25A1, MMRN1, NALF1, PKHD1L1, PLCL1

Column: NIHMS1835045-supplement-Supp_table_21_9.xlsx-control_LMNA-Gene
Genes (420): A4GALT, ABCB11, ACADVL, ACE2, ACTB, ADA, ADAMTS12, ADAMTS19, ADAMTS4, ADAMTSL2, ADH1B, ADM, ADRM1, AFAP1, AKR1B1, AKR1C1, AKR1C3, ALDH1A1, ALG3, ALK, ANGPTL1, ANGPTL2, ANKRD1, ANKRD55, APBA3, APLNR, APOD, APOE, APOL3, APOL4, ARID3A, ARLN, ARPC5, ART3, ATF6B, ATP6V1G1, AURKAIP1, B2M, B3GAT2, BAHCC1, BCL3, BHLHE40, BICDL1, BIN1, BLVRB, BMPER, BMX, BSG, BTG1, C19orf47, C1R, C1S, C3, C7, CACNB2, CARHSP1, CATSPERB, CAVIN3, CBR1, CCBE1, CCL11, CCL19, CCL2, CCN1, CCT6A, CD63, CDC37, CDC42EP1, CDIPT, CDO1, CFD, CFL1, CHI3L1, CHI3L2, CHRDL2, CIB1, CISD3, CLIC1, CLNK, CMTM8, CNTNAP5, COL15A1, COX5B, COX6B1, COX7C, CREG1, CRYAB, CSF1, CSMD1, CSRP1, CTSC, CTSL, CXCL1, CXCL10, CXCL12, CXCL14, CYB5A, CYC1, CYCS, CYGB, CYP3A4, DAZAP2, DCLK1, DDIT3, DDX18, DEGS1, DEPP1, DHRS3, DLK1, DMXL2, DPP6, DRAP1, DUSP4, EDF1, EDNRB, EFEMP1, EIF4A1, EIF5A, ELANE, EMP3, EPHX1, ERH, F3, FAIM2, FAM184A, FAM227B, FASTKD3, FAU, FBLIM1, FBXO2, FGF10, FGF12, FGF7, FGFBP2, FGFR4, FHL3, FKBP2, FLOT1, FLT3, FTH1, FTL, G0S2, G6PD, GADD45B, GALNT17, GAPDH, GHITM, GNA14, GNAO1, GNL3, GPATCH3, GPC5, GPX3, GRID1, GRID2, GRIP2, GRXCR2, GUCY1A1, H1-0, H2AJ, H3-3B, HES1, HEXIM1, HILPDA, HLA-B, HLA-C, HMCN2, HNRNPA1, HOOK2, HOXB2, HSD11B1, HSPB3, HSPB7, ID2, ID3, IER2, IER3, IFITM2, IFITM3, IGFBP3, IGFBP4, IGFBP6, IL18R1, IMP4, ITGBL1, ITPRID1, JAGN1, JUNB, KAZN, KCNE4, KCNQ1, KIAA0040, KLF10, LAMA4, LAMTOR5, LAPTM4A, LARP6, LCNL1, LDHA, LDLR, LGALS1, LIPA, LMAN1, LMNA, LRP1, LRP4, LRRC2, LSAMP, LSM4, LSP1, LYSMD2, MAN1C1, MAOA, MAP1LC3A, MAP3K8, MARCHF3, MARCKSL1, MGST1, MID1IP1, MIEN1, MKRN3, MMP14, MMP28, MPDU1, MPG, MRGPRF, MROH2B, MT1E, MT1X, MT2A, MTCH1, MTSS2, MYBPC3, MYC, MYH6, MYOCD, NALCN, NALF1, NAMPT, NAPRT, NARS1, NAV3, NDRG2, NDUFAF4, NDUFB4, NDUFB9, NDUFS8, NFYB, NGF, NGFR, NID2, NLGN1, NOVA1, NPPC, NQO1, NRP1, NUDT8, NUPR1, OOEP, OSGIN1, OSMR, OST4, PAMR1, PCBP1, PCDH18, PCDH7, PDE10A, PDGFRB, PDIA4, PFN1, PGCKA1, PIM1, PKM, PLA2G2A, PLAC9, PLAU, PLAUR, PLCXD3, PLN, PNRC1, POLD2, PPARGC1B, PPL, PPP1R3C, PRICKLE1, PSMA4, PSMA7, PSMB9, PSMC5, PSME1, PSMG3, PTGFR, PTGIR, PTGIS, PTMA, PTPN6, PYURF, RACK1, RAN, RARRES1, RASD1, RBM8A, RBP1, RCC1, RELB, RERG, RET, RGR, RHBDD2, RHOJ, RHOT2, RIPOR3, RNASE4, RNF181, RNF187, RNF212B, RPL13, RPL13A, RPL18, RPL19, RPL21, RPL23A, RPL27A, RPL3, RPL34, RPL35, RPL41, RPL7, RPLP0, RPLP1, RPLP2, RPS14, RPS15, RPS15A, RPS17, RPS18, RPS2, RPS20, RPS25, RPS27, RPS29, RPS6, RPS8, RYR2, S100A4, S100A6, SAA1, SELENBP1, SELENOK, SELENOM, SERPING1, SERTAD4, SFRP1, SH3BGRL3, SH3RF2, SLC1A2, SLC25A6, SLC2A3, SLC39A7, SLC47A1, SLC5A9, SLC6A6, SLCO2B1, SMIM29, SNAPIN, SNRPG, SOCS1, SOCS3, SPDYE2, SPDYE5, SPSB3, SSR4, ST3GAL4, ST3GAL5, ST8SIA1, STEAP2, STEAP4, STIP1, STUM, SYF2, TAX1BP3, TCEAL8, TCEAL9, TIMP1, TKT, TM4SF1, TMED3, TMEM100, TMEM150C, TMEM176A, TMEM176B, TMEM179B, TMEM258, TMEM45A, TMUB1, TNFAIP2, TNFAIP6, TNFRSF12A, TNFRSF1A, TNNT2, TPI1, TRIM47, TRIM69, TRIP10, TRMT112, TUBB, TUFM, TXNRD1, UBL5, UBXN1, UQCRQ, USP39, VASN, VCAM1, VEGFD, YIF1A, ZDHHC12, ZFAND2B, ZFP36, ZNF385A

Column: NIHMS1835045-supplement-Supp_table_21_9.xlsx-control_PKP2-Gene
Genes (406): ACADVL, ACE2, ACTB, ACTN1, ACTN2, ADA, ADAMTS17, ADAMTS19, ADAMTS4, ADAMTSL2, ADH1B, ADRB1, AFAP1, AGPAT2, AKR1B1, AKR1C1, AKR1C3, AMPD2, ANKRD1, ANKRD35, APLNR, APOD, APOE, APOL3, ARPC5, ASS1, ATF6B, ATP5MC2, ATP5ME, AUP1, AZGP1, B3GAT2, BAHCC1, BCL3, BHLHE40, BIN1, BLVRB, BMX, BRIX1, BTG1, C1QTNF1, C1R, C1S, C3, CALHM2, CARHSP1, CATSPERB, CCBE1, CCL11, CCL19, CCL2, CCN1, CD63, CD68, CDC37, CDC42EP4, CDH18, CDK5RAP3, CFL1, CHCHD10, CHDH, CHI3L1, CHI3L2, CHL1, CHRDL2, CHRM2, CKM, CLIC1, COCH, COL15A1, COPE, COPS6, CORO6, COX6C, COX7C, CREB3L1, CRYAB, CSRP1, CTSC, CTSL, CXCL1, CXCL12, CYCS, CYGB, DAZAP2, DBI, DDIT3, DEGS1, DNAJB9, EDF1, EDNRB, EFEMP1, EID1, EIF2S2, EIF4A1, ELANE, ELN, ELOB, EMC6, EMILIN1, EMP3, ENG, ENO1, EPHX1, FAIM2, FAM174C, FAM184A, FAM227B, FASTK, FBLIM1, FBXO2, FGF10, FGF18, FGF7, FKBP2, FLOT1, FMNL1, FTH1, FTL, G0S2, G6PD, GABARAP, GABARAPL2, GADD45B, GADD45G, GAPDH, GBE1, GFM1, GFPT2, GGT5, GNAO1, GPX3, GPX4, GSTP1, GUCY1A1, H1-2, H2AZ1, HES1, HGF, HIC1, HILPDA, HLA-B, HLA-C, HOXB2, HSPA1B, HSPB1, HSPB3, HSPB7, HSPB8, HTRA3, ID2, IER2, IER3, IFI35, IFITM2, IFITM3, IFRD2, IGFBP4, IL1R1, INSRR, ISOC1, JAGN1, JUNB, KANK2, KAZN, KCNE4, KCNQ1, KLF10, KPNA2, LAMA4, LAMTOR5, LAPTM4A, LDHA, LDHB, LGI4, LITAF, LMAN2, LRP1, LRP4, LRRC2, LSAMP, LSP1, LY6E, MAGEH1, MAOA, MAP3K19, MARCHF3, MARCKSL1, MFAP2, MGST1, MID1IP1, MIDN, MIEN1, MKRN3, MLF2, MMP14, MPG, MPV17L2, MRGPRF, MROH2B, MRPL41, MRPS14, MT-ND1, MT1A, MT1X, MT2A, MTCH1, MTSS2, MVP, MYBPC3, MYD88, MYDGF, MYH6, MYL3, MYL6, MYL9, NAB2, NAMPT, NARS1, NDRG2, NDUFB2, NDUFS2, NGF, NGFR, NID2, NINJ1, NMRK2, NOP10, NOP56, NOTCH1, NPPC, NQO1, NR4A1, NUDT8, NUPR1, OOEP, OSMR, PAMR1, PCBP1, PCDH18, PDE10A, PDE1C, PDGFRB, PFDN5, PFN1, PGF, PIGT, PIM1, PKM, PLA2G2A, PLAU, PLAUR, PLCXD3, PLN, PLOD2, PNN, POLD2, POLR2L, POR, PPIB, PPL, PPP1R3C, PPP4C, PRDX1, PRDX3, PRICKLE1, PRKAA1, PRPF19, PSMA4, PSMA7, PSMB9, PSMC5, PSME1, PTGES2, PTGFR, PTGIR, PTGIS, PTMA, RAB11B, RABAC1, RACK1, RARA, RARRES1, RASD1, RASSF9, RBP1, RET, RHOG, RHOT2, RIPOR3, RNASE4, RNF152, RNF181, RNF24, RNF6, RORB, RPL13, RPL13A, RPL15, RPL18, RPL19, RPL21, RPL23A, RPL27, RPL27A, RPL3, RPL31, RPL34, RPL35, RPL35A, RPL36AL, RPL7, RPLP0, RPLP1, RPLP2, RPS12, RPS14, RPS15A, RPS16, RPS17, RPS18, RPS19, RPS2, RPS20, RPS25, RPS27, RPS29, RPS6, RPS8, RPSA, RTCB, RYR2, S100A16, S100A4, S100A6, SAA1, SCIN, SELENBP1, SELENOK, SELENOM, SELENOS, SEPTIN9, SERF2, SERPINE3, SERPINF1, SERPING1, SERPINH1, SERTAD4, SH3BGRL3, SLC25A6, SLC2A3, SLC35B2, SLC35C1, SLC39A7, SLC47A1, SLC4A3, SLC5A9, SNRPD1, SNRPG, SOCS1, SOCS3, SPARCL1, SPDYE2, SQSTM1, SSR4, ST3GAL4, ST8SIA1, STAT3, STEAP2, TAF7, TAPBP, TAX1BP3, TBX20, TECRL, TIMM17B, TIMP1, TM4SF1, TMED1, TMED9, TMEM100, TMEM147, TMEM150C, TMEM176A, TMEM176B, TMEM45A, TMEM60, TNFAIP2, TNFAIP6, TNFRSF19, TNFRSF1A, TNNI3, TNNT2, TPM4, TRIM47, TRIP10, TRMT112, TUFM, TWIST2, UBA52, UBL4A, VASN, VEGFD, XBP1, ZCCHC24, ZFP36, ZNF385A

Column: NIHMS1835045-supplement-Supp_table_21_9.xlsx-control_PVneg-Gene
Genes (98): A4GALT, ACADVL, ACE2, ADA, ADAMTS4, ADCY3, ADH1B, AKR1B1, APLNR, APOE, APOL3, BHLHE40, BLVRB, BTG1, C1QTNF1, C1R, C3, CCL11, CCL2, CCN1, CDH4, CHI3L1, CHRDL2, CTSL, CYB5A, DLK1, EDNRB, ELANE, EPHX1, ERH, FGF10, FGF7, FTH1, FTL, GADD45B, GFPT2, GPX3, GSTM3, HES1, ID2, IFITM2, IFITM3, JUNB, KAZN, KCND3, KCNE4, KPNA2, LAMTOR5, LDLR, LSAMP, MARCKSL1, MIDN, MIEN1, MT1A, MT1M, MT1X, MTSS2, MYBPC3, MYL3, NGFR, NPC2, NPPC, NQO1, NUPR1, PDGFRB, PFN1, PGF, PLA2G2A, PLAU, PLIN2, PTGIR, RARRES1, RASD1, RNF152, RNF181, RNF5, RPL13A, RPL3, RPLP0, RPLP2, RPS18, RPS2, RYR2, SELENBP1, SELENOM, SLC25A6, SLCO2B1, SOCS1, SOCS3, TCEAL8, TMEM176B, TNFRSF1A, TRIM47, TRIP10, UBL5, UQCRB, VEGFD, ZFP36

Column: NIHMS1835045-supplement-Supp_table_21_9.xlsx-control_RBM20-Gene
Genes (200): A4GALT, ACADS, ACE2, ACKR3, ACTB, ADA, ADAMTS19, ADH1B, ADM, AK1, AKR1B1, AKR1C1, AKR1C3, APLNR, APOE, APOL3, APOL4, BHLHE40, BIN1, BLVRB, BRIX1, BTG1, C1R, C3, C7, CACNA2D3, CARHSP1, CCBE1, CCL11, CCL2, CD248, CD34, CDK18, CDK2, CDO1, CDON, CENPT, CFD, CHDH, CHI3L1, CHI3L2, CHRDL2, CHRM2, COX5A, CRIP2, CTSC, CXCL1, CXCL10, CXCL12, CXCL2, CYB5A, CYGB, DCLK1, DGKG, DHRS3, DLK1, DNAH11, DUSP4, EDNRB, EFEMP1, ELANE, ENG, EPHX1, EPHX2, FADS2, FAIM2, FAM184A, FGF10, FGF18, FGF7, FTH1, FTL, G6PD, GABARAP, GNAO1, GPX3, GRID2, GUCY1A1, HES1, HIC1, HLA-B, HMCN2, ID2, IER2, IFITM2, IGFBP4, INSIG1, INSRR, KAZN, KCNE4, KLF4, KRTCAP2, LAMA4, LARP6, LDLR, LSAMP, LSP1, LY6E, MAN1C1, MARCHF3, MARCKSL1, MGST1, MIDN, MKRN3, MMD, MMP14, MRGPRF, MROH2B, MT1A, MT1M, MT1X, MTSS2, MYC, MYH6, NAV3, NGF, NOVA1, NPC2, NPPC, NQO1, NUPR1, OSMR, PAMR1, PCBP1, PCDH7, PDGFRB, PFN1, PLA2G2A, PLAC9, PLAU, PLCXD3, PLEKHA4, PLIN2, PLXND1, POLD2, PPL, PPP1R3C, PRICKLE1, PSMB3, PSMB5, PSME1, PTGES, PTGFR, PTGIR, PTGIS, PTMA, RARRES1, RASD1, RBP1, RET, RHOT2, RIPOR3, RNASE4, RPL13A, RPL27A, RPL3, RPL31, RPLP0, RPLP2, RPS18, RPS20, RPS5, RPS6KL1, S100A10, S100A4, SAA1, SCARA5, SELENBP1, SELENOK, SELENOM, SERTAD4, SH3BGRL3, SLA2, SLC1A2, SLC25A6, SLC2A3, SLC47A1, SLCO2B1, SOCS1, SPDYE2, SRPX, SSR4, ST3GAL5, TBX20, TM4SF1, TMEM100, TMEM150C, TMEM176A, TMEM176B, TNFAIP2, TNFAIP6, TNFRSF1A, TRIM47, TRMT112, UQCRQ, USP39, VEGFD, XBP1, ZBTB7C, ZC3H12A

Column: NIHMS1835045-supplement-Supp_table_21_9.xlsx-control_TTN-Gene
Genes (327): A4GALT, ABCB11, ABCC2, ACADVL, ACE2, ACTN1, ADA, ADAMTS17, ADAMTS19, ADAMTS4, ADAMTSL2, ADCY1, ADH1B, ADIRF, ADM, ADRB1, AGPAT2, AK1, AKR1B1, AKR1C1, AMPD1, APLNR, APOD, APOE, APOL3, APRT, ARHGEF3, ATP8B4, AUP1, AZGP1, BAHCC1, BAMBI, BCAR3, BCL3, BHLHE40, BICDL1, BIN1, BLVRB, BMPER, BMX, BRIX1, BTG1, C1QTNF1, C1R, C1S, C3, C7, C8orf34, CARHSP1, CATSPERB, CCL11, CCL19, CCL2, CCL21, CCN1, CD38, CD63, CDC42EP4, CDH4, CDO1, CDON, CEMIP2, CFD, CFL1, CHI3L1, CHI3L2, CHRDL2, CHSY1, CORO6, CSF1, CSRP1, CTSC, CXCL1, CXCL10, CXCL12, CXCL14, CYGB, DAZAP2, DDIT3, DEGS1, DEPP1, DHRS3, DLK1, DPP7, DRAP1, DUSP1, EDF1, EDNRB, EFEMP1, EHBP1, EIF4A1, ELANE, EMP3, EPB41, EPHA6, EPHX1, FABP4, FAIM2, FAM177B, FAM184A, FAM227B, FBLIM1, FBXO2, FBXO6, FGF10, FGF7, FGFR4, FOS, FST, FTH1, FTL, G0S2, G6PD, GABARAP, GADD45B, GNA14, GNAO1, GPC3, GPC5, GPRC5A, GPX3, GPX4, GRID2, GRIK2, GSTM3, GSTM4, H1-0, HES1, HNRNPA1, HSPA1A, HSPA1B, ICAM1, ID2, ID3, IER2, IFITM2, IFITM3, IGFBP4, IL18R1, INSRR, IRAK2, IRF1, IRF2BPL, ISOC1, ITGBL1, JUNB, KAZN, KCND3, KCNE4, KCNQ1, KLF10, KPNA2, LAMA4, LAMTOR5, LARP6, LCNL1, LDB2, LDHA, LDLR, LPIN1, LRP4, LSAMP, LY6E, MAOA, MAP1LC3A, MARCHF3, MARCKSL1, MFAP2, MGST1, MID1IP1, MIDN, MKRN3, MLF2, MMP14, MPZL1, MRGPRF, MRPL28, MT1A, MT1M, MT1X, MT2A, MTHFR, MTSS2, MVP, MYC, MYH6, NALCN, NAMPT, NAV3, NDRG2, NGFR, NOCT, NOVA1, NPC2, NPM1, NPPC, NQO1, NR4A1, NRP1, NTRK2, NUPR1, OOEP, ORMDL2, OSMR, PAMR1, PAOX, PCDH7, PDE10A, PDE1C, PDGFRB, PECAM1, PGCKA1, PGD, PGF, PIM1, PINX1, PKNOX2, PLA2G2A, PLAU, PLCXD3, PLIN2, PM20D1, POLD2, POP7, PPARG, PPL, PPM1L, PPP1R3C, PRDX4, PRICKLE1, PSMA4, PTGES, PTGFR, PTGIR, PTGIS, PTMA, RAB11B, RAB13, RAB34, RARA, RARRES1, RASD1, RASSF5, RBP1, RGS16, RIPOR3, RNASE4, RNF122, RNF152, RPL13, RPL13A, RPL21, RPL23A, RPL3, RPL31, RPL34, RPL35, RPL7, RPLP0, RPLP2, RPS14, RPS15A, RPS17, RPS18, RPS25, RPS27, S100A4, S100A6, SAA1, SAT2, SCARA5, SDC4, SELENBP1, SELENOK, SELENOM, SERTAD3, SFRP1, SH3BGRL3, SH3GL2, SLC1A2, SLC26A3, SLC2A3, SLC38A4, SLC47A1, SMIM30, SNAI2, SOCS1, SOCS3, SPAG7, SPDYE2, SQSTM1, SREBF1, SRPX, SSR4, ST3GAL4, ST3GAL5, ST8SIA1, STEAP4, STK40, TBX20, TCF24, TGFBR3, TIGAR, TIMP3, TM4SF1, TMEM100, TMEM147, TMEM176A, TMEM176B, TMEM45A, TMSB4X, TNFAIP2, TNFAIP6, TNFRSF1A, TOB1, TPST1, TRIM47, TRIP10, TRMT112, TUFM, TXNRD1, VASN, VEGFD, WDR76, ZDHHC14, ZFP36, ZNF526

Column: NIHMS1835045-supplement-Supp_table_33.xlsx-control_LMNA-Gene
Genes (98): A2M, ADCY5, ALPK2, ANK1, APLNR, APOL2, BMPER, BRCA2, CACNB2, CCL2, CD34, CEACAM1, CHRM2, CLVS1, COL12A1, COL15A1, COL1A1, COL1A2, COL6A3, CORIN, CPED1, CPNE5, CTSC, CXCL10, CXCL12, DYSF, EFR3B, EMCN, FAM167B, FASN, FSD2, G0S2, GASK1B, GBP1, GBP2, GBP4, GIMAP7, GPAM, GPC5, GRXCR2, HMCN1, ICAM1, IDO1, IFIT1, IFIT2, IFIT3, IL33, IRS1, ISG15, ISM1, JAK3, KITLG, KLHL6, LAMA4, LAP3, LRP1, LY96, ME1, MEOX1, MEOX2, MRPS6, MYBPC3, MYCT1, MYH6, MYH7B, MYO1F, NTN1, PDE1C, PKNOX2, PKP4, PLS3, PPP1R3B, PPP1R3C, PRCP, PRKCB, PTGER4, PTP4A3, PTPRC, RAB30, RASGRP3, REEP2, RGS3, RPAP3, RUNX1, SELE, SLC6A6, SLC9C1, ST8SIA4, STEAP1B, TLL1, TM4SF1, TM4SF18, TMC1, TMEM26, TNC, TNFSF10, VCAM1, ZNF608

Column: NIHMS1835045-supplement-Supp_table_33.xlsx-control_PKP2-Gene
Genes (35): ADCY5, CD200, CD38, CEACAM1, CHRM2, CLVS1, COL15A1, COL1A1, CORIN, CPNE5, CXCL10, DYSF, EFR3B, FAM167B, GIMAP7, GRXCR2, H2AC6, KITLG, LRP1, MEOX1, MYBPC3, MYH6, MYL7, NES, PPP1R3C, PROM1, PTP4A3, RAMP3, SLC6A6, SLC9C1, SREBF1, STEAP1B, TMC1, TNC, TNFSF10

Column: NIHMS1835045-supplement-Supp_table_33.xlsx-control_PVneg-Gene
Genes (6): A2M, COL6A3, GBP1, LAP3, PLA2G2A, TMC1

Column: NIHMS1835045-supplement-Supp_table_33.xlsx-control_RBM20-Gene
Genes (16): APLNR, CCL2, CLVS1, COL15A1, CORIN, CXCL10, EFR3B, FAM167B, GNG7, GRXCR2, IDO1, KITLG, PROM1, SLC9C1, TMC1, TNC

Column: NIHMS1835045-supplement-Supp_table_33.xlsx-control_TTN-Gene
Genes (64): A2M, ALOX5, BMPER, BRCA2, C11orf96, CCL2, CD200, CD34, CEACAM1, CLVS1, COL15A1, COL3A1, COL6A3, CTSC, CXCL10, CXCL12, DYSF, EFR3B, EMCN, FAM167B, G0S2, GASK1B, GBP1, GNA14, GNG7, GPAM, GRXCR2, HMCN1, ICAM1, IDO1, IFIT2, IL33, IRAK2, KITLG, LDB2, LPCAT4, LRP1, LY96, MEOX1, NRXN1, OPCML, PGCKA1, PKNOX2, PKP4, PRCP, RAB30, RASGRP3, REEP2, RUNX1, SCD5, SELE, SESN3, SLC6A6, SREBF1, STEAP1B, TLL1, TM4SF1, TM4SF18, TMEM108, TMEM26, TNC, TNFSF10, VCAM1, ZNF608
